Paper: PMC8574192
Gene lists read by software from the paper's tables and supplementary files (Rummagene). Names were converted to human gene symbols, whatever the organism studied; row order is not kept.

Column: turkjbio-45-613.nxml--Gene
Caption: Primer sets used for RT-qPCRERBB2ERBB3TP53STAT3SMOBCL2OCT4SOX2NANOGPARPGAPDH
Genes (10): BCL2, ERBB2, ERBB3, GAPDH, NANOG, POU5F1, SMO, SOX2, STAT3, TP53
